Paper: PMC10799938
Gene lists read by software from the paper's tables and supplementary files (Rummagene). Names were converted to human gene symbols, whatever the organism studied; row order is not kept.

Column: 41522_2023_472_MOESM1_ESM.pdf-4-Gene_bacterial
Genes (9): CPT1A, CPT1B, CPT1C, CPT2, CRAT, CROT, MUC2, SLC22A5, SLC25A20
